Paper: PMC13304329
Gene lists read by software from the paper's tables and supplementary files (Rummagene). Names were converted to human gene symbols, whatever the organism studied; row order is not kept.

Column: 44319_2026_806_MOESM3_ESM.xlsx-BioID2-Gene_names; 44319_2026_806_MOESM3_ESM.xlsx-BioID2-Gene_names
Genes (297): OFD1 WIPI2 UBAP2L CRK PRMT7 KIAA1671 LRRC40 PUS7 MAP3K7 KIF1B EPS15L1 PXN MAP7D3 TARS2 RUFY1 ANKRD17 CTNNA1 ZC3HAV1 KIF14 BCAS3 ZNF622 TNIP1 TIPRL ELOB AAK1 SETDB1 TTF2 XRCC4 UCHL5 CRYBG3 ZWINT SRP54 EIF4G3 HDAC6 TANC1 CETN2 FAM114A2 SMG7 TJP1 LUZP1 TRMT1L CC2D1A TBC1D15 MAP1B TIPIN SCYL2 MRE11 EIF3F DIAPH3 FHOD1 SACK1H EIF3M HMMR APBB1 ARMC6 AGTPBP1 ELP4 USP14 SNX18 CLASP2 PALLD CAPZA2 NUDC IST1 PUM1 TTC4 PKN2 MON2 NUP214 PPFIA1 TP53BP2 CEP170 TGS1 N4BP2 DDRGK1 NMT1 DNAJC7 MID1 WDR41 TJP2 LIMD1 BUB1 AFDN SH3PXD2B DCUN1D4 ANXA5 UBAP2 TACC3 MOV10 GGA3 ARFGAP3 TXNL1 STK24 EIF4ENIF1 LRRK2 CEP192 CCP110 HBS1L ARFGAP2 KIF11 PDLIM7 CEP43 AP2A1 GPRASP2 CAMSAP2 TBK1 NFKB1 TBC1D5 PSMC5 USP15 BRAP NPM1 ERBIN PHKA1 GRK2 BICD2 CSTF2 PSMD11 RBSN ZYX MPHOSPH9 SNX9 NSFL1C CCDC85C RPRD2 TERF2IP IPO9 MRTFB FXR2 IQCB1 SNX5 AARSD1 SKA3 FKBP8 CIP2A STRN4 KIF15 ALMS1 PICALM SH3D19 CLINT1 VPS51 CAPZA1 GABPA DDHD1 PPP6R3 ARFGAP1 GCFC2 CASC3 FAM193A TTC12 GLO1 WDR36 ERCC6L RNF10 AP3S1 IRAK1 BLTP3A PSMD8 SYAP1 ARF4 HAUS6 RPAP2 PIH1D1 TNRC6B FXR1 NBR1 WDR59 RNF214 CGN SYNRG IFT74 LCMT2 GBF1 CAMSAP1 AHNAK RIOK1 NAV1 ANAPC5 DCP1B BUB1B MTX1 ZPR1 SIK2 KIFBP FANCD2 PSMD7 CAPN2 HOOK1 CSK SLK CEP350 SQSTM1 CSTF2T FARSA SUGT1 POLR3D NACA PSMD12 ARFIP2 BTF3L4 TTK NCAPH GIGYF2 NCAPH2 RANGAP1 PER1 STIP1 STRN3 KNL1 CEP131 ANKHD1 EPS15 EHBP1 WDR75 NEK9 OSBPL11 CDC42BPA PEX1 ACSL3 TRIM25 FMR1 RAB3GAP2 CDR2 NOL11 EIF3H DVL2 BRIP1 PRIM2 NFKBIE PAN3 BTF3 EIF4G2 ATG2B ANKS1A GIT1 MYBL2 WDCP GAK CTTN SAP30BP OBI1 SNAP29 MLXIP SNAP47 CRKL TBC1D9B OCRL POLR2B PEX19 ZNF598 DHX29 XPO6 NUFIP2 VCPIP1 DENR IPO8 UBE3C ABL2 CAMSAP3 PSMC2 CEP85 DVL3 TRIP6 LTV1 TNRC6C RBM27 ARF5 CTNND1 PIK3C3 MAP4K5 TMOD3 RLIG1 CLASP1 RAPGEF6 GPN1 HDLBP TCP1 TRIP4 USP47 NR3C1 STRN RPAP3 WASHC5 IFT46 CUEDC2 MPP1 CD2AP SPART PCM1 BCR AP3D1 CHMP2B RAN CEP97 XRN1 PDLIM5

Column: 44319_2026_806_MOESM3_ESM.xlsx-Rab29_LRRK2-mT-Gene_names; 44319_2026_806_MOESM3_ESM.xlsx-Rab29_LRRK2-mT-Gene_names
Genes (34): TFRC ATP7A STIM1 RAB29 LAMTOR1 SLC30A6 RAB8A DSG2 SPAG9 ARHGAP1 NECTIN2 CPD RAB11FIP5 ZC3HAV1 SLC38A1 VAMP7 EXOC4 CXADR KIAA0319L LBR RAB11FIP2 SCAMP1 TMPO STX5 SLC3A2 LNPEP SLC6A15 SLC38A2 ESYT1 GOLGA5 IGF2R RAB11FIP1 EHBP1 ATP2C1
